Paper: PMC12599361 (part 2 of 2)
Gene lists read by software from the paper's tables and supplementary files (Rummagene). Names were converted to human gene symbols, whatever the organism studied; row order is not kept.

Column: IRNF_A_2581506_SM9226.xlsx-Table_S3-Unnamed_4
Genes (229): EIF3L, BAX, CYTIP, ABHD17A, KAT6A, ZC3HAV1, MAZ, H1-3, MT-ND4, PSME1, ATP5F1B, LCP2, RSU1, ISG20, BTG1, SAMHD1, PABPC1, SERBP1, CHURC1, RPS27L, TXK, CCNL2, PDCD6IP, UBE2M, BCL11B, SEPTIN9, ACADVL, GRK2, TGFBR2, TKT, PAG1, MYC, KHSRP, PFN1, MBD2, AKAP13, XAB2, PHB2, GIMAP1, SH3YL1, TMEM238, SRP9, S100B, STAT1, RPLP1, RPL9, AIF1, CTDNEP1, RUNX3, NLRC5, YWHAZ, JUNB, EIF3F, H1-4, HMGA1, GSTM1, IKZF1, ETS1, RNF167, IL16, ANGPTL6, MT-ATP6, MT-CO2, CFL1, GIMAP5, DDIT4, MARCHF7, SEPHS2, RPS19, PSAP, TSC22D3, PPM1M, RHOA, MED4, FBL, PPDPF, CYFIP2, DOCK8, ITK, HLA-B, PCBP1, RPS2, CCND3, THEMIS2, MYH9, CCT4, PPP1CA, MT-CO3, SNX9, SETD1B, MT-CO1, SAMD3, MT-ND1, TWF2, OLFM2, CCT3, TCF25, CCDC66, SFRP5, PDCD10, MT-ND6, BOD1L1, CDC42, EIF3M, APEX1, CYTH4, RHOH, SULT1B1, CCNI, IFITM2, CSDE1, CBX4, GBP5, ZFP36L2, MT-ND4L, SOCS3, TSPAN32, MT-ND5, HNRNPUL1, SLC38A2, RNASET2, UBE2R2, PTEN, BRD4, ID2, BPTF, NONO, PGLS, ZYX, WIPF1, HDAC1, GLG1, RPSA, ARHGAP30, IL7R, UBE2L6, RPS26, EEF2, PDHB, LMBR1, CTSW, CD248, CXCR4, VIPR1, PABPN1, WAC, HCFC1, TUBB, GRK6, CENPK, SERPINB6, NME3, MRPL36, RNH1, ATP5F1A, EIF4G1, FDFT1, MT-ND3, YBX3, PGGHG, APBA2, COTL1, LRCH4, HSPA8, NAPA, MT-CYB, LEF1, RPS3A, EIF4B, NOSIP, RAC1, FOXP1, MT-ATP8, HOOK3, LSM2, ARHGEF1, GAPVD1, HIPK2, HSP90B1, JUND, UBB, TBC1D10A, CCNY, RAB43, CD48, NIPBL, IRF1, CABIN1, ICAM3, EWSR1, PCSK1N, UBE2Q1, TRIM28, PTPN6, MYL6, EIF2A, JAK3, GNAS, BBC3, ARHGAP45, UCP2, VAMP2, TMEM204, RPS20, FAAP20, AP2M1, MT-ND2, HNRNPL, GDI2, ATP5MC2, ACTN1, CPSF6, FLOT1, ARHGAP9, NTPCR, KLF2, TXNIP, RPL7, RPL13A, RASGRP2, RPS10, PHF1, WDR1, TOB1, LITAF, DENND2D, RIC3, HECA, ENTR1

Column: IRNF_A_2581506_SM9226.xlsx-Table_S3-Unnamed_9
Genes (327): MT-CO3, LRRC8A, RBX1, PCIF1, PPP1R16B, CISH, RPS26, ENO2, NKAP, CYTIP, ZNF143, H1-2, DUSP2, USP1, MYO1F, PRDX3, H1-10, RPL15, TRIR, ATPAF1, NFKBIA, IMP3, HMGN2, GNLY, RPL27A, MTLN, LSM8, GPATCH8, THEMIS, RPS19, XRCC5, RC3H1, TBC1D9B, EIF1AX, CXCR3, CCAR1, TNFRSF1A, SLFN12L, NDUFA3, ATP5PD, IKZF1, PCED1B, TBC1D10C, RPS4Y1, COX17, MSL1, TASOR, PIK3R1, LIME1, RPS29, C11orf58, MT-ND3, CD74, RPS3A, MAGOH, ILKAP, ADPRS, PTGER4, COPB2, GATAD2B, RBM22, S1PR5, ZNF24, DERL2, ECHDC1, PA2G4, CDK9, NICOL1, JUNB, GPS1, HLA-DRB1, METAP2, RSRC2, USP16, IER2, MYH9, NELL2, MT-CO2, RPL26, MPHOSPH8, SLC75A1, RNF149, GIMAP1, CCL4L2, BCL11B, TCF25, CLK1, RPL7L1, UBTF, SPATA13, PRKCH, DUSP1, FKBP8, GZMH, GNG2, NOP10, CCNL1, DOCK8, FBL, TMX4, GIMAP7, SNRPG, TMC8, NFKBIZ, PDCD1, ELAC2, PDCD6IP, ANP32E, PHF5A, TBC1D20, SLC38A1, CTSW, SLC10A3, AKAP9, MEX3C, ARF6, SCML4, CCDC92, SRA1, CCND3, HNRNPDL, MTOR, TFG, JUN, SSNA1, GART, FXYD5, ATP2A3, S1PR1, USP10, MT-ND4, BTG1, FAM204A, IRF1, DGKZ, CTNNB1, ANXA1, BRD7, YWHAZ, DYNLT1, GIMAP4, JADE1, RPL39, MAP3K8, ISG20, KLRB1, KLRG1, RDH14, SLMAP, MTF2, UBC, MCOLN2, H2AZ1, CBX3, RNF111, RPA2, PRF1, DDIT4, NAP1L4, MT-ND2, CELF2, PPP1R15A, PPP1R35, ZBTB7A, DENR, LASP1, GALNT11, ASXL1, FLNA, B3GNT2, NCOA1, RSBN1, TRAPPC2L, VRK2, CBX4, EEF1D, INPP4A, CABIN1, SND1, H1-3, RALA, BAX, NUBP2, FAM50A, MT-CYB, GBP5, SLC2A3, SYNGR2, CSDE1, ZNF22, ZFP36L1, UBE2L3, LAMP2, PRPF38B, ZNF639, KDM2A, TPM3, RNF44, SS18L2, GMCL1, COPS6, MT-ATP6, CCNH, BRWD1, HLA-DQA2, S100A8, FKBP5, TUBB, ZNF592, HLA-DQA1, S1PR4, DHRS7, TAF2, BCL9L, LCP1, TPP2, HLA-A, PRKAR1A, ACAP1, IQSEC1, TUBB4B, JUND, ITGB1BP1, PPDPF, RSRP1, SNAP23, CEP250, ZNF706, RGCC, SH2D2A, HNRNPF, PHF20, TIPARP, CDC14A, DCK, XBP1, GPR171, SDHB, THEMIS2, CIZ1, VPS4B, PHPT1, ABT1, NOP14, ZNF217, CD69, CHI3L2, TMOD3, C11orf68, ISG15, AKAP13, MT-ATP8, GABARAPL2, KRT10, C16orf54, IL17RA, TMEM223, CFDP1, SMARCA2, HOPX, RASSF5, CLEC2B, SPEN, HSPE1, WDR33, HIGD2A, GIMAP6, SLC35B2, TXNDC15, ZFP36L2, FCRL6, ITM2A, SEM1, CCR7, ZFC3H1, ALOX5AP, STOM, RAC2, ZFP36, KLF6, H1-4, CHORDC1, ASF1A, ILF3, AUTS2, GIMAP5, KLF2, TUBA4A, SCAMP3, KRAS, S100A9, TMUB1, OXNAD1, RP9, RBM3, SYNRG, CASP3, USP47, NPAT, COTL1, NFAT5, DDX46, CCL5, DDX5, OCIAD1, SELL, SFMBT2, CDC42EP3, PHF23, SELENOF, CCL3L3, GSTM1, EIF1, RPS21, RBM25, DENND2D, RAD23B, PNRC1, LENG1, SRPRA, MT-ND1, SDF2, C14orf119, CALHM2, SKP1, RHOG, H4C3

Column: IRNF_A_2581506_SM9226.xlsx-Table_S3-Unnamed_13
Genes (285): FERMT3, AP5M1, CNOT6L, ORMDL3, HERPUD1, ABCC1, KDM5A, NKTR, NDUFA11, PAPOLA, SMAP2, JUNB, IKZF1, ANKRD11, RPL28, ZFP36, BRWD1, STX5, ZDHHC18, RAC1, PDCD10, SRPK2, USP36, CNN2, H1-2, CLTB, MCOLN2, CISH, LPCAT1, SYTL3, ARID5A, WDR26, SAMD9L, ZYX, KLRB1, MT-CO2, CPD, KDM7A, CD52, RPL13A, KMT2E, SFXN1, METRNL, NDEL1, HGS, ACTB, ABCB7, LYAR, ETF1, ANXA2, CBLB, AP1M1, ARID5B, ENC1, EIF1AX, CCL3L3, RNASET2, FYN, RUNX3, NLRC5, RPS4Y1, CORO1B, PIK3R1, UCP2, SLC2A3, LYST, NUDT3, C15orf40, SFPQ, HSPD1, PIM2, TRAPPC10, SRSF5, DDX17, IRF1, EIF5B, PABPC1, S1PR5, GZMK, SSH2, BCL3, GAPDH, BBLN, PRRC2C, PTPN22, CD81, REL, SEC11A, STK38, PLAC8, BIRC3, MAP3K14, S100A11, RNASEK, MT-ND3, TAF2, BAG1, PPP1R16B, COA4, CD74, COQ10B, LAG3, CTSW, HUWE1, DTNBP1, ALOX5AP, ZNF460, KRI1, LCP1, CD69, PFN1, IRF2BP2, THEMIS2, REST, AGGF1, SETD2, BTG2, FXYD5, GZMB, IL32, PNP, YBX3, TASOR2, CREM, AAK1, RAD23B, TCP1, NR4A2, LAPTM5, SYNM, CCDC47, MYL12B, PHF12, TMSB10, TLN1, GZMA, H2AC6, JUN, H1-3, EXOSC10, PFKFB3, H1-4, APOBEC3G, BAZ1B, RELB, TACC1, CD8B, S100A10, CNOT4, ELK4, CSNK1D, CCL5, SOCS3, ARHGAP9, PDE4D, TRIM44, TERF2, MCL1, RNF19A, ANKRD17, EPC1, PIM1, GSTM1, ANXA1, ITGAL, PIK3AP1, CHD1, SLC35B2, DDX3X, BRD10, RSBN1, DNAJA1, DPP9, RPL37, CKLF, AKT3, TRAPPC4, CCNL2, GPRIN3, PLP2, HEATR1, CYTIP, BLOC1S6, CSRNP1, HCFC1R1, TBC1D10C, EMP3, SRRT, TCF25, TMSB4X, SRSF7, SBNO2, ARHGEF18, SBNO1, NUDT2, POLR3GL, PRDM1, PRF1, STK4, RPL26, SYNC, STOM, TNFRSF1B, BATF, PSMC2, CCNL1, LSP1, POLR1F, JOSD1, ANXA5, DUSP5, SMC1A, AUTS2, HLA-DPB1, NIPBL, EMB, CBFB, CLIC1, PIM3, LBH, CCL4L2, ORMDL1, MGST3, S100A4, VIM, TAPBP, TMEM243, GNLY, MYBL1, CAPZB, ITM2A, RASA3, IKZF2, STAT3, MAP3K8, SRGN, PLAAT4, HLA-DRB1, MBP, SRRM2, PYCARD, AOAH, MCTP2, MYL12A, RHOG, ADGRE5, HCST, CEBPZ, SH3BGRL3, SH2D2A, ATP5PF, LDHA, SF1, TFDP2, NAA50, CRYBG1, PAXBP1, USP34, NFKB1, PPP2R5A, RAP1A, HLA-DRA, DHX36, ATF7IP, NFKB2, PEX1, NFKBIA, PRKX, FRG1, RAC2, DOCK10, SLA2, TSTD1, PHAX, TSEN54, IFITM1, IFI16, RPS26, IL16, GABARAPL1, ADAM10, ZEB2, VAMP8, TXNIP, AKNA

Column: IRNF_A_2581506_SM9226.xlsx-Table_S3-Unnamed_18
Genes (289): CERS5, IFT20, RAB3GAP1, EMC8, SSR4, RPL37, RPS19, MAP7D1, PNRC1, MRPS21, SIT1, MT-ND1, C1orf21, GIMAP7, RCOR3, OGFR, NIPAL3, UQCC4, C18orf32, KLF6, SEM1, PDE3B, CNOT2, TASOR2, GIMAP8, RPS26, SMU1, MESD, MLXIP, GFUS, S100A8, CTSW, NOL8, NFKBIZ, DDX5, TXNIP, ALKBH5, PSMG2, ZNF600, DENND4C, TP53RK, UBR5, MSL1, PEX39, ABCC1, PRKCH, C14orf119, PCNX1, S1PR4, TUBB, RBM15B, GNAS, ARHGEF18, SAP30BP, CKLF, ZNF490, FOSL2, GCC2, PAXBP1, DDB1, PLCG1, CORO1B, SEC62, USP24, MAX, SYTL3, IRF1, SMIM10L1, OSBP, TUBA4A, ARRB2, ASF1A, MAPK1, DYRK1A, PPP1R15A, RCOR1, CRIPT, KLRB1, FYTTD1, GOSR1, TUT4, MT-ND6, TERF2IP, HLA-DQB1, SYTL2, MT-ND5, TRAF3IP3, HNRNPC, EXOSC5, API5, RIPOR2, SNX3, NCOA7, ICAM3, EIF5B, MLX, IMP3, RPL23, MCTP2, JMJD1C, CENPK, SLK, CD69, RPS4Y1, NUCB2, MRPL50, TBC1D10C, NEK7, IL7R, LSP1, SCAND1, TRAPPC2B, PHC3, RABGAP1L, SELL, ZNF598, HOPX, HSPE1, SLC25A1, MARCHF2, H3-3B, IFI16, UBC, NT5E, TRAFD1, THEMIS2, CNOT7, FGD3, DUSP1, GBP1, RAP1A, S1PR1, ZNF200, DNAJC4, H1-10, STX8, GNA13, SMC3, CCR7, RECQL, SNX17, CYTIP, ERCC5, MYC, TMEM223, ANKRA2, HBP1, STAT5B, DNAJC1, INPP5D, SACM1L, GNL3L, ANKH, H1-4, SEL1L, HNRNPDL, LLGL2, CDK13, CHIC2, MTF2, KLF2, MT2A, PXN, CD81, YTHDF3, ST8SIA4, TNFAIP3, PIP4P1, TXK, CNPPD1, NAP1L4, COG5, DCAF5, H4C3, YIPF3, EDF1, GBP5, ZFP36L2, ACAA1, CZIB, GIMAP5, ARID1B, RGCC, SKAP2, SEMA4D, CCL4L2, COMMD2, LBH, KDM5A, NEDD8, USF2, ZNF791, KLHL24, NGRN, TYW3, FOS, GADD45B, USP11, TMED4, SNRNP200, B3GNT2, WRNIP1, MZT2A, RALA, HLA-B, EFR3A, FBXW8, ANAPC13, HMGN2, DDIT4, HADH, MAP3K1, INO80E, VPS4B, MT1F, ZNF24, ZFC3H1, THEMIS, ESYT1, NDUFA12, SURF1, NDUFV1, NCSTN, MTRFR, LONP2, MT-ND4, H3-3A, FDFT1, PAXX, DGKD, BRAT1, PATZ1, LEF1, SERP1, DENND2D, C11orf68, GLS, IQGAP2, PPWD1, VILL, JUN, IER2, TGFBR2, NFE2L2, CLEC2D, SELENOK, SURF2, TMEM14C, SUPV3L1, EIF1AX, RALY, EIF2A, SCML4, THRAP3, RSRP1, SLAMF7, IMPDH1, JUND, SUGT1, CHD1, MT-ND3, ZC3H13, RPA1, LAIR1, SLC61A1, CNIH4, PRPF40A, ABT1, RPS3A, PRDX3, SYMPK, SPSB3, SLC25A39, SLC25A36, ATF7IP2, TAF6, ATP5F1E, ZNF302, TSPAN14, BTG1, H1-3, B3GALT4, S100A4, THAP1, ARAF, DENND1C, CPSF7, NDUFB1, FAM78A

Column: IRNF_A_2581506_SM9226.xlsx-Table_S3-Unnamed_22
Genes (176): ARIH1, FYN, PIP4K2A, TNFAIP8, RIC3, KIF5B, MTPN, NCOR2, RPL26, PIK3R1, MTHFD1, CARHSP1, PPP1R16B, BCL2A1, EP300, CD99, LSR, GBP5, BTAF1, MT-ND4L, HCST, PPFIA1, VTA1, TLN1, GYPC, NOP58, ARAP1, CD55, H1-2, PRKD2, WDR13, RPL13A, ATXN7, TNIP3, SCAPER, AP3B1, SELL, MCOLN2, RPS4Y1, CENPK, BATF, KDM5A, SAT2, BCCIP, SOCS3, PHF21A, RPL36A, PARP8, GZMM, MAPK14, PBXIP1, MARCHF2, HDAC10, CYTIP, RHOH, AMFR, CREBBP, APOBEC3G, OLA1, MT-CO1, ICE1, PCNX2, SYTL3, DENND4A, S100A6, AP3D1, MIDEAS, ANKZF1, GSPT1, MRPL20, PBX4, RPLP2, RPS26, ZFP36L2, PDCD5, MKLN1, RPS19BP1, PSMG1, FAS, IRF2BP2, SLC2A3, PLAAT3, TYK2, VPS13D, DPP4, PLAA, H2AJ, HIF1A, JUND, NR4A2, ZNF217, NAP1L4, SLC16A3, RPL17, UBA3, SECISBP2, PRKX, MGAT4B, KRTCAP2, RO60, DHX15, CD74, RPL5, BCL3, GZMK, ANP32E, DNAJB1, BHLHE40, FBXO33, AKR1A1, EOMES, RNF125, IRF1, RPS19, AREG, ZNF430, OGFR, TNFAIP3, CCNL1, ICAM3, STAT5B, PDE4D, POLR2B, OSBPL8, NUP107, USP7, EHMT1, JUNB, MZT1, TRAPPC1, ZFYVE27, MT-ATP6, REL, NFE2L2, LEPROTL1, FLII, PFKFB3, SLA2, XPO6, LSM10, NDUFA2, SPINT2, UBE2J1, LDHA, ASCC3, ACP1, RBM42, FOXN3, NIN, H1-10, MVD, TMSB4X, KMT2B, CLASP1, HLA-DRA, PRKCB, MAPKAPK3, KMT2E, RFTN1, RNF187, PIK3C3, ZNF92, MRPL23, FBXO44, RAP1A, PTCD3, TMSB10, MKNK2, PHF3, KLF2, PRKCI, RPL28, USP4, PHACTR2, FOS, CHD1

Column: IRNF_A_2581506_SM9226.xlsx-Table_S3-Unnamed_27
Genes (206): H1-4, TCF7, ST3GAL1, KLF6, RC3H1, IL7R, IFI16, ADD1, JUN, GBP5, IL10RA, PANK2, GLRX, LGALS1, ATP8B2, SLC38A1, CASP8, SYNGR1, TMED9, CXCR4, TMC8, TSC22D3, GIMAP4, AKAP13, RUNX3, SH2D2A, CES1, DUSP2, DUSP1, MT-CO2, SNRPA, RPL39, HSPA5, EML4, SLC15A4, IL21R, CORO1B, NCOR2, RPS27L, TUBA4A, MTRFR, KLF13, SELL, YWHAQ, HLA-DRB1, RNF44, GPR65, AKNA, FKBP5, ARID5B, GMIP, CD7, TUFM, ASF1A, TNFRSF1B, MGST3, NR3C1, CCL4, GIMAP7, H4C3, DDX5, NCR3, PPP1R15A, P2RY8, KMT2D, DARS1, ANXA2, LPIN2, PARP8, TIPE2, RPS28, SMAP2, RPS19, ZFP36, CTSW, FXYD5, H1-10, GSTP1, ELF1, ZBTB7A, SERPINB6, HLA-DRA, TCF25, PIK3R1, ATM, GZMH, ARHGEF2, PCSK7, KLF2, DNLZ, IKZF1, UCP2, FKBP11, RNF149, OXNAD1, JUNB, MIDN, MT-CYB, STAT1, IRF1, LAIR2, BCL11B, GZMA, ZFP36L2, VAV3, TPT1, MT-ND2, ID2, MBP, TNFSF14, H1-3, DCK, MT-ND1, WAC, BAZ1A, PDE3B, FGFBP2, ITM2A, MAX, IER2, SLC1A7, BTG1, DENND2D, NDUFB7, S1PR1, FCGR3A, CRYBG1, TAGLN2, ADGRG1, LAMP1, KLRB1, ICAM3, THEMIS2, MT-ND5, ISG20, RPS26, GIMAP6, CD55, TAGAP, CYTIP, CXCR3, S100A8, APBA2, DDIT4, KLRF1, KTN1, ARL4C, PPP1CA, PIK3R5, HLA-A, MT-ND3, HBP1, ALOX5AP, PTGDS, HERPUD1, GZMB, TYROBP, SRSF4, PPDPF, RPL36, RALBP1, SON, SPON2, COPB2, MT-CO3, PTGER4, ST6GAL1, CISH, GIMAP8, BCL9L, SYTL2, CBLB, AAK1, BAX, SLA, S100B, EIF1, RSBN1L, ITGB1BP1, AUTS2, GZMK, GSTM1, SYTL3, S100A9, PTMS, RSRP1, COX17, MYH9, HLA-DRB5, RPS27, AOAH, KLF3, RASSF4, S1PR4, CD74, CCL4L2, RALGDS, GRHPR, RRP1B, ACAP1, SYNRG, H1-2, MT-ND4, ARPC5L, RPL27A, RPS21

Column: IRNF_A_2581506_SM9226.xlsx-Table_S3-Unnamed_31
Genes (255): BHLHE40, RAB37, ABCF1, SLA2, FLNA, CORO1B, SPON2, DNAJB6, PDE4D, SH3BGRL3, S100A11, THEMIS2, IL21R, SCP2, GZMB, PRRC2C, MT1E, CSNK1D, BCL3, RPS27L, TSEN54, IFITM2, TNFRSF1B, RGCC, DNAJB1, HPGD, SEC16A, METRNL, TSPAN2, RELB, TXNIP, SETBP1, ALOX5AP, KLRB1, CES1, ZNF683, RASA2, TLN1, STK17A, HLA-DPB1, NUP98, MCL1, LAIR1, NFKBIA, H1-2, IL27RA, TNFAIP3, ACTB, CLSTN3, USP11, TCF7, SAMSN1, ANXA2, HOXB2, PIM2, SIT1, RHOB, CX3CR1, GLRX, CDC42EP3, CD52, SLC38A1, PRKX, VIM, H1-4, FOSL2, SSH2, ETV6, IFITM3, MADD, ANKRD12, DNAJA1, PIK3R1, H1-3, TRAPPC10, SQSTM1, TCF12, ITGB1, NCR3, TENT5C, RNF19A, PRSS23, RUNX3, HLA-DRA, OTULIN, ADGRG1, ARID5A, ZFP36, CD101, CD7, PIM3, STAT1, H1-10, MCOLN2, SAMHD1, JMJD6, MGST3, AOAH, HOPX, CTSW, LEPROTL1, MT-ND5, CBLB, ARID5B, MYL12A, SYTL3, OST4, SATB1, NMUR1, PABPC1, C11orf21, PTMS, NFKB2, HIF1A, YBX3, PLEKHA2, MSL2, SLC38A2, IRF1, PYCARD, SMG1, LBH, THEMIS, NDUFB7, SYNM, CISH, STK4, VPS37B, ABRACL, NOP53, FYN, LDHA, EML4, NCAM1, NIN, DUSP2, LIMD2, TCF25, CCSER2, PPP1R16B, CCNI, RASSF5, AUTS2, S100B, CD8B, FTH1, CXCR4, CMIP, CNOT6L, S100A4, MAP2K3, STAT4, KMT2B, S100A6, RPL26, RPS4Y1, RAB5IF, MYO9B, BTG2, KIF22, ABLIM1, RPL9, LGALS1, SLC2A3, AKNA, BIRC3, PDCD4, NUMA1, TIGIT, DNLZ, ZNF207, ISG20, IRF2BP2, DDIT4, BRD7, KDM2B, TNIP1, STAT3, REEP5, RBM38, ENC1, HLA-DRB1, KIF21B, FXYD5, CAST, KLRG1, SBNO2, SARAF, SH2D2A, PECAM1, XBP1, MYBL1, GZMA, JUNB, ITM2A, CEMIP2, SOCS3, PATL2, CASP1, TRPC4AP, HLA-DRB5, PTPRM, GZMH, LYST, COL6A2, BRD2, REL, NR3C1, CDC42SE2, PSME4, KMT2E, RPS26, SRRM2, FCGR3A, SIPA1, KLF2, ARHGEF1, CREM, ARID4B, RPL36A, CISD3, EMB, USP36, MAF, SELL, CITED2, COG5, WIPF1, GABARAPL1, TYROBP, JUN, NFE2L2, XCL2, KLF6, TMSB4X, GPR141, ARHGAP9, EMP3, NR4A2, BTG1, YWHAQ, UCP2, GPRIN3, PDE4B, NFKB1, MAP3K8, MKNK2, CCL4L2, FCMR, BIRC6, TMSB10, PDE3B, DTHD1, CDK17, NSG1

Column: IRNF_A_2581506_SM9225.docx-2-Marker
Genes (13): CD4, FUT4, CD14, PTPRC, CCR7, CD80, ICAM1, CD8A, CD163, CD28, IL3RA, CD274, CD69
